Paper: PMC4988391
Source: Rummagene, which extracts columns of genes from supplementary tables. Genes are given as human symbols even where the study used another organism, and not in the table's order.

Column: v1.xml-Table_2-Type_of_alteration
Genes (13): CDKN2A, CDK4, SMARCB1, CTNNB1, SMARCA4, MED12, PIK3CA, MYOCD, RB1, MYC, KDR, NF1, MYOD1
